Paper: PMC3945903
Gene lists read by software from the paper's tables and supplementary files (Rummagene). Names were converted to human gene symbols, whatever the organism studied; row order is not kept.

Column: zjw701.pdf-3-Gene_name
Genes (37): AFF3, ATP5F1A, C1S, C4BPA, C8B, C8G, C9, COL3A1, COL6A1, CP, DNAAF8, DSG2, F12, FBF1, FXYD3, GOLM1, HGFAC, HRG, ICAM1, KNTC1, KRT71, LAMA4, LRG1, LRRC28, MMRN2, NRP1, POU4F3, RAB1B, RPL21, SDC1, SEPTIN10, SERPINA4, SOD2, THBS1, TUBA1B, ZNF670, ZNF704
